Paper: PMC11537421
Gene lists read by software from the paper's tables and supplementary files (Rummagene). Names were converted to human gene symbols, whatever the organism studied; row order is not kept.

Column: pntd.0012520.s001.docx-0-Marker
Genes (7): CD38, TFRC, CD19, CD24, CD14, CD5, NT5E
